Paper: PMC4435067
Gene lists read by software from the paper's tables and supplementary files (Rummagene). Names were converted to human gene symbols, whatever the organism studied; row order is not kept.

Column: fncel-09-00148.nxml--Gene
Caption: The selected genes were: PTGS2 (Ma et al., 2008), CLU (Lambert et al., 2009), CR**1**  SNPs analyzed in the present studyPTGS2CLUCR1TNFCRPIL-1IL-6IL-10
Genes (8): CLU, CR1, CRP, IL10, IL1B, IL6, PTGS2, TNF
